Source: Rummagene, which extracts columns of genes from supplementary tables. Genes are given as human symbols even where the study used another organism, and not in the table's order.

Genes (207): TNFSF13B, BLK, SOS1, ITGAL, TNPO1, SOCS1, CD79B, TWIST1, TRB, AP3B2, PROS1, SYK, IL2, WFDC13, PLCL1, CD28, ACAN, RELB, FOXP3, MS4A2, PIK3CB, HAPLN3, ZBP1, BANK1, IRF5, PIK3CG, PTPRM, ATF2, AXL, IKBKE, IFNGR2, MTOR, XPO1, FCER1G, NFKB1, CIITA, BATF3, CREM, MAVS, IRF1, SLAMF7, PTPN22, DNTTIP1, NAIP, IL2RA, HAPLN2, ITGAM, TICAM1, PPP2CA, H2AZ1, IL12RB2, EMCN, GAS6, CD44, GSK3B, GADD45B, RAF1, LTA, IL6, CD3E, TBX21, PLCG1, PLCB2, CD4, DDIT4L, NFKBIB, IFIH1, IL13, VRK1, IRF7, TIRAP, GADD45G, CD86, PLA2G6, TNFSF4, RELA, BLNK, RIGI, AKT1, TNIP1, CD80, LAT, ATF1, JAK1, TBK1, C10orf62, MAPKAPK2, FSD2, SOCS3, TXN, TLR9, CHUK, FCER1A, IL17A, DAPP1, TYK2, STAT6, EPB41L4B, CXCL10, RUNX1, BTK, IL6R, MAF, RIOX2, GATA4, CD27, GRB2, RIPK1, TNFRSF13C, MEF2D, CABIN1, MAP3K2, ITGAX, JUN, KIR2DL3, TYRO3, TNFRSF18, CASP8, MYD88, MTTP, IL21, GATA3, STAT2, PGAM1, IL5, WFDC3, PRKCQ, PGAM4, STAT3, TRADD, ANKRD2, HOGA1, MAPK3, NFKBIA, PPARG, ORAI1, CASP3, HOMER2, LCP2, CD36, CD79A, TRAF3, UBTD1, PTPN3, JUND, PIK3CD, ITPR1, WHAMM, IRF9, AKAP5, NFKB2, IRF3, SNAP91, DNAJB14, CD226, FADD, FCGR2A, TRAF6, IL10, IRAK1, RORA, TRAM1, BCL11B, WFDC11, TNFRSF4, JUNB, TNFRSF17, RORC, WFDC10B, CASP10, RPS17, TRA, PIK3CA, ACSBG2, ZDHHC16, STAT1, CD3D, DHX58, ZAP70, IRAK4, RUNX3, LAMTOR3, IRF8, TLR7, SPP1, TBKBP1, STAT4, ABCC8, PON2, MERTK, IRF4, SMAD3, JAK2, PLCG2, SOCS6, FOS, FCGR1A, IKBKB, TANK, ITK, SPINT4, EXOSC1, IL22, TLR8, MMS19, CTLA4, PPP3CA
Column: 41431_2018_297_MOESM1_ESM.docx-1-Gene
Caption: To detect novel disease-associated rare variants, we performed targeted re-sequencing of **1**  Supplementary tables

Genes (6): RUNX3, HAPLN3, RUNX1, IRF5, MEF2D, TRA
Column: 41431_2018_297_MOESM1_ESM.docx-3-Genes
Caption: To detect novel disease-associated rare variants, we performed targeted re-sequencing of **1**  Supplementary tables

Paper: PMC6460566
